Paper: PMC10835091
Source: Rummagene, which extracts columns of genes from supplementary tables. Genes are given as human symbols even where the study used another organism, and not in the table's order.

Column: GHFBB-16-415.nxml-Table_1-Display_name
Genes (9): MYC EGFR ESR1 HDAC1 HSP90AA1 SRC GAPDH CTNNB1 TP53

Column: GHFBB-16-415.nxml-Table_2-Protein_Name
Genes (5): HDAC1 EGFR MYC SRC AKT1
